Source: Rummagene, which extracts columns of genes from supplementary tables. Genes are given as human symbols even where the study used another organism, and not in the table's order.

Genes (7): B2M, GAPDH, GLP1R, GUSB, HPRT1, POLR2A, TBP
Column: 41467_2020_14309_MOESM9_ESM.xlsx-Fig_8b-Probe_Name

Genes (5): GCG, GLP1R, INS, NKX6-1, TBP
Column: 41467_2020_14309_MOESM9_ESM.xlsx-Fig_8g-Target_Name

Paper: PMC6981144
